Source: Rummagene, which extracts columns of genes from supplementary tables. Genes are given as human symbols even where the study used another organism, and not in the table's order.

Genes (5): GAPDH, GATA1, YAP1, KLF1, TAL1
Column: 13287_2022_3166_MOESM1_ESM.docx-1-Genes
Caption: designed using an online website (CRISPR.mit.edu). Sequences of gRNA-YAP are shown in Additional file **1**  Additional file 1. Figure S1. Expression of pYAP, pTAZ, and their upstream mediators LATS1/2 kinases during erythroid differentiation, as analyzed by Western blot analysis. Figure S2. Effect of LPA and DH on proliferation rate of PB- and CB- CD34+ HSC at various concentration. Figure S3. Cell pellet of PB-derived erythroid cells after 10 μM LPA and DH treatment. Figure S4. Expression of YAP target genes: c-Myc, CTGF, Cyclin D1 and CYR61 after DH and LPA treatment for 11 days of PB-HSC-derived erythroblasts. Figure S5. Expression of cleaved caspase 3, a pro-apoptotic protein, after treatment of PB-CD34+ HSCs with 10 μM LPA and 10 μM DH on the terminal day of differentiation (day 18). Figure S6. Depletion of YAP/TAZ impaired erythroid differentiation from CB-CD34+ HSCs similar to PB-CD34+ HSCs. (A) Effect of LPA and DH on YAP/TAZ expression of CB-CD34+ HSC-derived erythroblasts after adding 10 μM LPA or 10 μM DH every other day for 11 days. (B) Fold increase of cells during erythroid differentiation from CB-CD34+ HSCs after treatment with LPA (green), DH (red) and control (black) (n = 3). (C) Representative cell morphology during erythroid differentiation from CB-CD34+ HSCs after LPA and DH treatment, erythroblasts (black arrow). (D) Percentage of mature erythrocytes and erythroblasts at the terminal stage of differentiation (day 20). At least 500 cells were counted in each group (n=4). Data represent the mean ± SEM. *p<0.05, Student’s t-test. Scale bar, 20 μm

Paper: PMC9461202
